Paper: PMC8754673
Gene lists read by software from the paper's tables and supplementary files (Rummagene). Names were converted to human gene symbols, whatever the organism studied; row order is not kept.

Column: BMRI2022-9914778.nxml--Description
Caption: T cells (general), TAMs, M1 macrophages, M2 macrophages, monocytes, neutrophils, NK cells, and DCs (**Table 2**)  Correlation analysis between DOK5 and related genes and markers of immune cells in TIMERCoreCD8+ T cellCD8BT cell (general)CD3ECD2B cellCD79AMonocyteCD115 (CSF1R)TAMCD68IL10M1 macrophageIRF5COX2 (PTGS2)M2 macrophageVSIG4MS4A4ANeutrophilsCD11b (ITGAM)CCR7Natural killer cellKIR2DL3KIR2DL4KIR3DL1KIR3DL2KIR3DL3KIR2DS4Dendritic cellHLA-DQB1HLA-DRAHLA-DPA1BDCA-1 (CD1C)BDCA-4 (NRP1)CD11c (ITGAX)Th1STAT4STAT1IFN-γ (IFNG)TNF-α (TNF)Th2STAT6STAT5AIL13TfhIL21Th17IL17ATregCCR8STAT5BTGFβ (TGFB1)T cell exhaustionCTLA4LAG3TIM-3 (HAVCR2)GZMB
Genes (32): STAT5B, MS4A4A, GZMB, HLA-DRA, CCR7, CD8B, CTLA4, KIR3DL2, IL17A, VSIG4, KIR3DL1, STAT1, CD68, STAT4, STIM1, CD3E, IRF5, IL10, KIR3DL3, KIR2DL4, KIR2DL3, STAT6, HLA-DPA1, LAG3, CD79A, CCR8, STAT5A, IL21, IL13, CD2, KIR2DS4, HLA-DQB1
